Paper: PMC11698483
Gene lists read by software from the paper's tables and supplementary files (Rummagene). Names were converted to human gene symbols, whatever the organism studied; row order is not kept.

Column: v1.xml-Table_2-Unnamed_0
Genes (35): CYP1A1 HLA-DQA2 PROCR KCNG2 TMC3 TIAM2 MEX3B DLGAP3 RHCG COXFA4L2 ALDH3A1 NCF1 IL11 CDK3 XIRP1 SCRT1 FN1 GOLGA6A PNCK CSF3 CXCL5 TNIP3 PTPN22 PCDHGB3 PKD1L2 PALM3 CLEC3B FLT1 BPIFA2 LIMS3 ERG TNFSF14 FGF8 CYP1B1 SYT11
